Gene lists read by software from the paper's tables and supplementary files (Rummagene). Names were converted to human gene symbols, whatever the organism studied; row order is not kept.

Genes (17): ATM, NF1, CHEK2, MLH1, DICER1, TP53, CDC73, BRCA2, RET, APC, MSH3, PMS2, MAX, ALK, PALB2, POLE, STK11
Column: main.nxml-Table_1-Gene

Genes (47): CTNNA1, CDKN1B, DICER1, PMS2, PALB2, HNF1A, MSH2, TSC1, SMAD4, TMEM127, BRIP1, TSC2, BMPR1A, RAD51D, MAX, POT1, STK11, BRCA1, NBN, MLH1, AIP, TP53, SDHB, BARD1, RAD51C, PTEN, MEN1, RET, RB1, EPCAM, BAP1, ATM, SDHA, MITF, MSH6, CDKN2A, APC, CHEK2, CEP57, MSH3, POLE, ERCC5, CDKN1C, PTCH1, BRCA2, TERT, NF1
Column: mmc2.docx-0-Gene

Genes (9): SDHC, CHEK2, BRCA1, STK11, APC, RB1, BRCA2, POLE, MSH2
Column: mmc2.docx-1-Gen

Genes (11): RAD50, MUTYH, FANCE, BLM, FANCC, FANCM, RECQL4, MRE11, RECQL, NTHL1, WRN
Column: mmc2.docx-2-Gene

Paper: PMC12732315
